Paper: PMC11473313
Source: Rummagene, which extracts columns of genes from supplementary tables. Genes are given as human symbols even where the study used another organism, and not in the table's order.

Column: Table1.XLSX-Sheet1-5_fusion_junctions
Genes (20): SMPD4 ACAP3 PLOD2 GRIP2 MAN2C1 CORO6 ATG4B TPM2 TINAGL1 NDUFV1 TPM1 ANXA11 KIAA1191 TRIM26 CYP2J2 MYBPC3 ANKH HSPG2 SPG7 PFKP
